Paper: PMC12178829 (part 1 of 2)
Gene lists read by software from the paper's tables and supplementary files (Rummagene). Names were converted to human gene symbols, whatever the organism studied; row order is not kept.

Column: mmc3.xlsx-Sheet_1-MEG3_MS-GENE_NAME
Genes (568): CHLSN, POLR1F, SAFB, ABLIM1, RCOR1, SMARCAD1, NIFK, IGLL5, EBNA1BP2, LMNA, NSUN5, FLNA, CFL2, EMC8, NDUFB10, SRSF7, CDC40, HLTF, ARF5, PELP1, RALB, BRD1, RPS29, POLR2A, AFAP1, MAP4, ATP5F1A, UTP15, H3-7, AP1B1, TRA2B, LRRC59, RPS2, PGRMC1, EPRS1, NCBP2, SIX2, ITGB1, FOXC2, LMNB1, CBX5, MDN1, VDAC1, LYN, SOAT1, L3MBTL3, RSL1D1, ECH1, MYH9, RPL8, DHX30, CBX3, RPS6, H1-10, RPS12, STK26, PDHA1, RRP7A, PES1, SNX12, COX5A, PIMREG, DDX49, POR, CLINT1, COPB1, CNOT1, ZNF638, HNRNPA3, NSA2, HLA-C, SMAD5, VDAC2, CFL1, YLPM1, ATL3, ARHGEF2, DPF2, HBZ, MRTO4, ATP5MF-PTCD1, CUL4A, RPL7, PSMD12, SRSF10, NVL, PPAN, ATP5F1B, FLNB, HNRNPUL2, FYN, CANX, RBMS2, BOP1, AHNAK, CA2, MRPL9, PPP1R3D, RBM23, HP, NUP153, FIBP, PGAM5, CSNK2A2, RING1, RHOC, MYL12A, P4HB, POP1, MRM3, SPTBN2, TF, RAP1B, GLUD1, A2M, HNRNPDL, LDHB, NDUFA8, HSPA5, PDHB, CREB1, PRKDC, PHF6, EIF3G, LARP1, DHX35, PRPS1, HP1BP3, BASP1, DDB1, MYL6, NET1, SMAD3, PBX2, H2AC21, PYGM, CEBPZ, TAGLN2, CAPZA2, C12orf43, GNAS, NUP85, ATXN2L, NSD1, DDX27, SERPINA1, KIF5B, ZNF24, RBBP6, MYO1B, SEC23A, EXOSC5, ZNF419, NXF1, TADA3, SRSF3, RPL10A, RPL19, SSR4, CCDC12, EIF2S3, HSD17B10, ESCO2, PLS3, KIF23, MDH2, HOXC9, H1-5, CTNND1, NUP88, RPN2, PRRC2C, CARS2, DLST, RPL15, DNAJC9, CBX4, PDIA3, SPCS2, POTEJ, NUSAP1, SUPT16H, COPB2, MSN, EIF3M, ACTN4, SNRPF, CHD8, GATA2, HMGA1, UHRF1, SPOUT1, DAB2, UPF3B, SMC2, LGALS1, GATA6, HBG1, CENPV, SORBS2, KTN1, RPL36, ACTN3, IKBIP, CCDC77, MRPL11, SPTAN1, YTHDC1, GPATCH2, NDUFS3, WDR46, SAR1B, VDAC3, PDLIM7, POLR2H, H1-2, NUCLEOLIN, ATP5F1C, ZCCHC8, ECI2, GNB1, ARF3, HNRNPUL1, TSPYL1, GNAI2, CAPZA1, GNAO1, SLC7A5, LMO7, MAD2L1, CS, SMC4, PHB1, RPL35A, RPL14, EIF3A, PIP5K1A, ERCC2, DYNC2H1, EMD, RAB5A, CUL4B, NUP50, EEF1G, THRAP3, UBE2D3, SDHA, NCOR1, PDIA4, AKAP9, SRPK1, LUZP1, PAXBP1, RRP9, RCC1, POLR2B, KIF14, EIF3K, MSX1, KRR1, RPL18, ARFGAP3, SSBP1, SLC3A2, PSMC6, UBTF, ZNF546, NDEL1, IMP3, RPL27A, LMNB2, RPL21, RAB1A, MRPL34, ZFR, YWHAB, KIF18B, CTTN, SIX1, FYTTD1, HSPE1, BST2, C3, SCAF8, CNOT12, RPL26, H2AC4, RAB5B, AP2B1, SERBP1, BSG, RPL28, POLR2E, PHKB, DYNC1H1, UBR5, EZR, SLC16A3, IGF2BP3, NGDN, GNG12, TCEA1, ARL8B, PYGB, MIDEAS, POP7, CALU, PUM1, RPL31, APOA1, RAB10, RPLP2, MTHFD2, MYH11, RPL4, NOL6, S100A10, AP2A1, VIRMA, COPS4, RRBP1, HSPA9, FAU, GRSF1, DARS1, SLTM, PURB, NELFE, SAP30, MYBBP1A, PDIA6, CAPZB, PURA, PPIA, CRTC3, DNAJB11, TMEM33, VAPA, PAICS, DDX54, ABCD3, AURKA, FARSB, SSRP1, DKC1, RPL13, SNX3, ARFGAP2, ATP5ME, MYL9, CCDC137, SLC25A6, CKAP4, RPP40, POLR1B, ALPL, SEC22B, FAM120A, MRPS34, RAB2A, PRSS3, CTNNB1, LIMA1, SEC13, HSP90B1, ADRM1, RPSA, DLD, MYO18A, TJP1, PHF10, RPL9, NDUFS1, PLEC, RAB7A, SPTBN1, THOC2, H4C1, RPL30, MAP7, CALR, GNAI1, FHL2, DYNLL1, PGK1, ZNF385A, TIMM44, RAB6A, LRRFIP2, FXR1, ACTR2, RRP12, NUP62, ERP29, EXOSC4, SLC25A5, RPS8, RAB11A, DDB2, SHMT2, ATP2A2, TPM1, SRP14, RAB35, NUP214, ORC1, PWP1, PRDX2, YES1, GCN1, TPI1, SRPRB, NME2, TFAM, POLR1C, BRIX1, RPL10, UPF1, RPLP1, CMSS1, RDH13, EXOSC6, HEATR1, BAG2, ACTN1, POLR1A, ACTR1A, PRP4K, MRPS23, PCNA, ATP5F1E, BYSL, SLC25A4, RAC1, BCAP31, CNN2, KPNA3, TMPO, RAB13, RBM22, WDR89, CLSPN, FOXF2, MRPL16, PHB2, C11orf98, PPP1R12A, CDC42EP1, RAB14, RPL6, EIF3I, H2AC12, RBM34, NOL11, LRPAP1, HSDL2, MACROH2A1, NUP160, HLA-A, RPL27, TPM3, HBA1, RPP30, ARF4, PRRC2A, HBD, SLC25A3, PAWR, CGGBP1, ARL1, PPP1CB, GALNT2, SPTY2D1, PFN1, MYO1C, EIF5, RTN3, BLM, TIMM13, CNOT9, RMP64, AP1M1, RRP1, CALD1, TXNDC5, MISP, CORO1C, PPP1R9B, PNPT1, SAFB2, ATP5PO, GNAI3, KDM1A, CDK13, PSME3, PPIB, RAB1B, NHP2, WDR12, TFRC, SEC61A1, ANXA1, CPS1, CLTC, KRI1, RPL35, RPS3A, NOL9, RPL18A, RPL7A, PAK1IP1, EIF4G1, ARF6, NUP155, RLIM, RPS9, FLII, RPL12, ARFGAP1, MAD1L1, MARK2, EIF5A2, RAB5C, TMOD3, NUP93, LTF, HADHB, ZNF362, VCP, PSMD8, LPL, EEF1B2, ZC3H13, DBN1, RPL5, PRKCSH, TPM2, MARCKS, ATP1A1, SDE2, RPN1, LRPPRC, CTCF, CA1, ACSL3, RPL36A, SKP1, CHCHD2, PLK1, SYNPO, PRDX4, LENG8, NOM1, LLPH, SCNM1, MARK3, GBE1, ACTR3, GIPC1, PINX1, VIM, SCRIB, IMP4, RPL3, HLA-B, SURF6, SERPINH1, PUM3

Column: mmc3.xlsx-Sheet_2-anncolnc_lncpro-FLG
Genes (754): NBPF9, SEC31A, RLF, ZNF585B, ZNF226, ZSCAN18, SMARCA4, WDR33, ZFP64, REST, TSLIG3B, ZNF143, ZNF860, ZCCHC14, ZNF429, CBX4, ZFPM2, ZNF587B, ZNF70, TNS1, SLTM, ZNF81, ZSCAN5A, GLI1, AKAP8L, ZNF324, SERBP1, NBPF10, ZNF337, ZNF134, ZNF233, ZNF729, ATXN1L, ZNF568, XAB2, ZNF205, THOC2, BCL11A, ZKSCAN7, ZSCAN20, ZNF709, RBMY1D, ERCC5, ZCCHC2, ZFP62, ZKSCAN1, TYW1B, EXOSC10, INPP5D, ZNF649, CHD7, CLASRP, ZFP3, PPP1R10, DIS3L2, ZNF569, ZNF132, DDX5, HIVEP2, RBMY1B, TNRC6C, ZKSCAN2, ZNF594, HNRNPUL1, RNF20, ZNF316, R3HCC1, ZNF334, ZNF439, ZNF257, ZNF71, ZFP37, ZBTB34, ZNF846, ZNF311, ZNF778, MPHOSPH10, ZNF486, ZNF227, ZNF446, TTLL7, NKTR, MTDH, PNN, ZNF423, DNAJC21, GLI3, ZNF716, ZBTB47, ZFX, TNRC6B, ZNF77, PELP1, ZNF541, ZNF674, ZNF18, NUP153, HNRNPDL, ZNF107, RREB1, PRDM10, P3H2, COL14A1, ZNF92, LUC7L3, ZNF682, MAPT, CANX, SMPD3, ZNF836, ZBTB49, AFF4, MKI67, ZNF169, ZNF646, SETDB1, NOP2, RBFOX2, RSRC2, ZNF600, ZNF234, ZNF571, LARP4, ZNF626, ANKHD1-EIF4EBP3, ZSCAN2, ZNF749, ZNF823, ZNF180, NELFE, SFPQ, ZNF605, SORBS2, NOL8, ZNF560, MZF1, ZBTB1, RRP1B, SAFB, ZNF724, RC3H1, FLNB, ZNF728, ZNF559, RANBP2, ZBTB8A, MDN1, ZNF26, ZNF335, RBM28, SHROOM4, ZNF333, AFF2, ZNF274, SYNJ2, GPATCH4, ZNF675, ZNF79, ZNF292, ZC3H14, MACF1, LRP1, ZNF48, INPP5J, ZNF10, TYW1, AKAP8, ZNF12, ZNF33B, TCOF1, ZFP82, ZNF230, ERCC6L, SMARCA2, UNK, RBM34, PRPF40A, CLGN, ZNF816, ZNF516, ZNF780A, ZRANB3, SYNJ1, CCDC9B, CNOT3, ZNF445, SNIP1, TCF20, NBPF12, ZNF726, PLEC, ZNF454, ZNF66, CTCF, CCAR1, DNM3, KHNYN, ZNF14, HIC1, ZNF41, ZNF142, ZNF616, ZNF730, ZNF319, ZC3H12D, SON, ZNF695, ZNF613, ZNF2, IFT88, G3BP1, IGF2BP2, RIOK1, ZNF774, RBMXL3, FAM120A, SRSF4, ZNF7, HIVEP1, PRPF40B, EWSR1, PRDM6, RBMY1J, STAU2, ANKHD1, ZFP69B, HTATSF1, PCF11, ZNF611, ZNF343, ZEB1, MECOM, ZBTB17, SETX, RFTN1, ACIN1, ZNF775, RDX, ZNF502, NBPF26, IGF2BP3, ZNF182, ZNF197, INO80, ZNF99, GZF1, ZNF254, ZNF195, ZBTB8B, ZNF701, ZBTB7A, PRDM8, ZNF219, UPF3B, BRCA1, ZKSCAN4, MYH4, ZNF157, ZFHX3, ZFY, GTPBP4, ZNF790, ZBTB38, SETD1B, ZNF529, ZNF517, ZNF430, PRDM5, ZNF782, ZNF665, ZNF727, ZNF808, PRRC2B, ZNF43, ZNF540, ZNF534, TSLIG3A, NCBP3, ZNF595, ZNF574, YBX3, ARHGEF1, ERCC6L2, CHD9, ZNF544, ZNF251, ZNF417, RBM6, CDC5L, NSRP1, MYH10, RBMY1A1, ZNF799, ZNF211, ZNF614, RIMS1, ZNF470, ZNF329, OTUD7B, CDK13, ZNF263, EZR, DNAAF2, ZNF776, AFF1, ZNF500, ZNF578, HIVEP3, PRDM2, SPATS2L, ZNF266, ZEB2, NBPF14, SCAF4, PHF20, ZNF555, ZNF549, KNOP1, ESF1, CREBBP, ZSCAN26, ZNF426, MTCL1, NUSAP1, ZNF117, ZNF644, ZNF276, GTF2F1, CPSF6, IRX2, CAPRIN2, ARID4B, CTCFL, ZFTA, ZNF770, ZKSCAN5, KIF1C, ZNF136, CHERP, ZNF777, ZNF16, ZBTB37, ZNF354B, MBD1, ZBTB11, HUWE1, ZNF629, ZNF175, EP300, ZNF492, AKAP1, ZNF44, ZNF853, ILF3, ZNF225, ZNF283, PPARGC1A, ZNF627, FMR1, ZNF25, ZKSCAN8, ZNF681, NKRF, GPATCH8, ZNF443, SECISBP2L, SCAF1, PABPC1, POLR1G, SRRM4, ZNF584, ZNF761, RRP1, SAMD4B, ZNF563, NKAP, NBPF20, GPATCH3, PRDM15, HNRNPU, ZGRF1, ZNF285, SETD1A, ZNF692, ZNF215, ZBTB46, BCL11B, ZNF510, ZNF485, ZNF326, ZFHX4, BUD13, ZNF57, ZNF217, ZNF100, TNRC6A, PRDM16, UPF3A, NBPF19, ZNF184, ZBTB26, ZNF845, HIC2, ZNF773, HNRNPA2B1, BCLAF1, ZNF45, FXR1, ZSCAN10, EPRS1, ZNF638, ZNF573, ZMAT1, ZC3H13, ZNF431, ZNF484, ZNF287, ZNF248, PARN, RPGR, RTF1, ZNF878, ZNF222, MDM2, ZNF37A, ZNF224, DDX24, ZNF717, ZNF408, ZNF547, DNM1, ZNF800, ZNF141, CAPRIN1, ZBTB22, ZNF84, KLC4, ZNF570, ZNF700, ZC3H3, ZNF718, BNC2, ZNF791, LRRFIP1, UTP14C, ZNF468, ZNF155, YLPM1, ZRANB2, TERT, ZNF268, UBE2O, ZNF536, CDKL5, ZNF708, ZBTB35, ZNF732, ZBTB10, HSP90AB1, TOP2A, ZNF235, ZCCHC7, ZBTB40, ZFP90, UPF2, ZNF17, SFSWAP, GOLGB1, ZNF256, DNAJC2, ATAD5, NFX1, KLF18, ZNF469, ZNF879, ZNF419, G3BP2, ZFAT, ZNF699, KRI1, MAP4, ZNF300, ZBTB21, ZNF253, ZNF721, SRRM3, ZNF548, SAFB2, UTP14A, TRIM56, ZNF623, ZNF668, HMGN5, KLC2, KLC1, ZFP36L2, IGHMBP2, ZNF658, ZFP69, ANKRD17, ZNF599, ATXN2, ZNF407, ZNF30, RBBP6, RNF31, ZNF20, ZNF148, PRPF3, ZNF567, RBM12B, ZNF835, SMC1A, ZNF189, SLU7, ZNF101, ZFP14, MYBBP1A, ZIK1, SPEN, RAD18, ZNF479, ZNF680, ZNF229, NDUFV3, SRRM2, ZNF678, CWC22, RRP12, YTHDC1, ZNF473, ARID4A, DNAJC17, MAPKBP1, ZXDC, ZNF416, P3H3, PPARGC1B, ZNF331, ZNF841, ZNF467, ZNF69, DDX42, ZNF8, ZNF358, NOL4, ZNF236, RBMX2, ZNF74, ZFR2, ZNF320, WDHD1, ZFP30, ZNF662, ZBTB5, ZCCHC8, ZNF442, SF3B2, ZBTB14, ZNF607, MRTFA, PARP8, PRRC2C, SPTBN1, ZNF624, ZNF723, CIZ1, ZFP2, ZNF552, ZNF530, ZNF883, ZNF528, ZNF556, TASOR, TAF15, ZNF507, ZNF275, ZNF90, ZBTB24, ZNF420, ZNF850, MATR3, R3HDM2, HNRNPR, CAST, BAZ2B, ZNF208, ATXN2L, PRDM13, ZNF324B, ZNF366, ZNF214, MYH9, R3HDM1, SYNCRIP, ZC3H18, ZNF135, PHF6, HNRNPUL2, TUT1, RRBP1, REPIN1, THRAP3, RBFOX1, ZNF875, RNF40, ZNF888, ZIC2, ZNF202, EIF3A, RBMY1E, ZNF93, SCAF11, U2SURP, ZSCAN21, BAZ2A, MSN, CASZ1, ZNF564, ZNF418, SMG7, ZNF471, ZFR, ZC3H12C, SREK1, ZNF264, ZBTB7B, MTF1, PNISR, AFF3, ZNF493, ZSCAN32, ZNF676, ZNF606, TDRD3, UBTF, SRRM1, RBMXL2, PPRC1, ZNF814, FIP1L1, PRPF38B, ZNF630, ZNF23, ZNF714, ZNF880, ZNF174, RTEL1, SNRNP70, FXR2, ZNF354A, FLNA, ZNF648, EIF4B, CCDC9, ZNF341, ZNF91, ZNF267, RBAK, BCLAF3, ZNF615, DIDO1, MYO18A, AGGF1, FTSJ3, ZNF112, RBMY1F, XIRP1, PHAX, ZNF736, RBM19, NUCKS1, DZIP1, PRDM9, NUCLEOLIN, MAP3K20, ZNF711, EPPK1, ZNF34, ZFP28, ZNF483, ZNF865, ZNF792, ZNF85, ZNF286A, ZNF221, TPR, ZNF583, ZNF98, ZNF805, CWC15, ZNF160, POLR1A, NUFIP1, CALR, RECQL5, PEG3, UNKL, PPIG, KTN1, ZNF35, ZNF813, ZNF551, ZNF441, ZNF433, ZNF432, ZNF831, MECP2, ZNF404, ZNF425, HNRNPA1, WIZ, ZNF461, ZNF28, ZNF133, SCAF8, ZSCAN29, ZSCAN25, NOLC1, TRERF1, ZNF284, SAMD4A, GLI2, GPATCH1, ZNF384, HNRNPA3, ZNF546, ARHGEF28, ZSCAN12, ZNF585A, ZNF780B, ZNF33A, DDX50, HABP4, SLC4A1AP, ZNF497, PSIP1, ZNF154, ZNF519, ZNF592, LIG3, ZBTB18, ZNF667, OTUD4, MFAP1, KDM2B, ZNF317, FUS, ZNF655, ZBTB20, ZNF786, ZNF382, AKAP17A, ZNF347

Column: mmc3.xlsx-Sheet_3-CISTROM_Chip-seq_CXCR4-Factor
Genes (52): GLIS2, GLI2, KLF9, NELFE, MYC, BRD4, MAPK1, E2F6, TET2, ELL2, OGT, FGFR1, ERG, GLIS1, DNMT3A, EP300, CTCF, CDK9, INTS11, MYB, HEXIM1, TCF7L1, ZEB1, RARA, OSR2, H2AZ1, REL, RUNX1, MAX, MYOD1, NR2F1, NFE2, TBP, DRAP1, RUNX3, CD74, KMT2A, CNOT3, SP4, POLR2A, STAG1, ZNF366, SP2, CTCFL, MED1, POLR3D, NELFA, TRIM25, TCF12, RAD21, REST, SP1

Column: mmc3.xlsx-Sheet_4-_GPSAdb-CXCR4-pbgene
Genes (492): CDK12, HNRNPC, RPL11, DHX8, SAFB, PEX5, CLPB, ZNF281, ZFP64, FOXO1, EIF2AK4, ATF7IP, RASSF2, CASP8AP2, PPP3CC, MUC1, HECTD1, TCF7L2, ETS1, EED, MITF, SFPQ, CHERP, QPRT, AR, BCOR, GTF2B, UBL5, TMPRSS4, ATRX, GPX1, HSF1, HPRT1, PPARD, GDF6, RPL23A, SCAF8, EMP2, UGDH, RPLP0, XRN1, YTHDF2, TEK, RACK1, ELF4, TP53, HCFC1, DDX21, IRF3, SMARCA2, RPS6KB1, MYT1, IL6, TAL1, ZFR, AFF4, SHARPIN, UCHL5, SIRT1, DCP2, CD274, PRPF4, ZC3H3, STAG2, ASXL3, MEPCE, EXOSC10, MAP2K7, TAF15, FXR1, U2AF1, POU3F2, EIF4B, CHAF1A, PIWIL1, BUB3, PPIL4, CARM1, HNF1A, FOXM1, SIX2, XPC, UBE2C, LOXL2, TP73, MEN1, CENPA, KLF10, RPL5, ELAVL1, HES7, SRSF6, FBXO11, RBM22, RBM17, MTAP, YAP1, POU2AF1, OGG1, MBNL2, IRF2BP2, RPS3, PDCD10, PTBP1, UHRF1, TMED9, RNF181, ARID2, AQR, ILF3, NRDE2, IFI27, TLE2, MIEN1, NDP, EZH2, ASCL2, IRF4, NRAS, SMARCB1, TRIM8, TFEB, TET2, BCL6, RELA, SOCS3, PRRX1, JMJD1C, IDH1, PTEN, KAT7, NOTCH2NLA, RNF20, MELK, ZBP1, INSR, SOX2, NSUN2, AURKA, CSE1L, WDR5, TMEM119, B2M, KDM4A, ERG, RALA, TUT4, JDP2, TARDBP, HDAC2, IGF2BP3, DHX9, SCAF4, BMI1, NANOG, ERCC5, EPAS1, FLI1, TRPS1, MAPK7, CELF1, FUS, GPKOW, SIX6, PNN, RUVBL2, MYO6, TCF7L1, FIS1, KDM3A, RNF113A, TADA2B, CACTIN, ZFP36L2, PROCR, DNMT1, SMURF1, RUNX1, SLC4A11, LARP4, SMARCA4, MST1, DNAJC21, SLC39A7, PHB2, METTL14, GRIN2B, TLE3, ILF2, PAF1, PAX7, GATA2, ZNF503, RBMX, KDM5A, HNF4A, FTO, NUSAP1, FMR1, BCL11B, PKM, DDX3X, ARID1A, PUM2, CHAF1B, RPS2, CDYL, ETS2, KDM6A, DDX5, SMUG1, SFMBT1, BRD7, PAX2, CCNF, TYMS, WRAP53, LIN54, ZBTB33, CHKA, OGFOD1, CTCF, GAS1, TFAP2C, EFEMP1, HNRNPF, UPF1, PDPN, NSD2, IRAK4, MYCL, SREBF2, ARID5B, HNRNPM, RPL18, DNER, WTAP, H2AZ1, INTS11, ESR2, LCN2, ZMYND8, ADA2, XRN2, ZFX, DISC1, PXN, SRF, U2SURP, HNRNPLL, AGO2, HEMK2, KMT2C, CNOT1, TGM2, TBP, RBFOX2, RECQL4, PRMT5, BRD9, GPS2, TINCR, AJUBA, SOX9, POU5F1, MTF2, ZZZ3, JAK2, IMPDH1, FASLG, COMP, BRCA1, DDX39B, SF3B1, RPS19, GRSF1, ZNF217, SETD2, RECQL, ESR1, MALT1, SNAI1, CDK7, NNT, ADAR, TAF1, PROX1, EP300, RNF2, TRAF4, EP400, MYBL2, H3-3A, EWSR1, KLF6, IDH3A, SUPT4H1, CHD2, MED12, DIS3, TEAD4, PAN2, NELFE, KDM5D, POLR2A, METTL3, CENPI, IL6R, GPRC5A, DDX59, PUS10, BMAL1, PLAGL2, MTPAP, NFATC3, SNAI2, AUH, SOX11, SOX21, PADI2, CWC27, SPIN1, ZFPM2, KMT2A, RPS6KB2, KLF5, TMEFF2, ANLN, NR2E3, SMC1A, KAT8, PABPC1, MBD2, TNFAIP8, CPSF6, XRCC6, OGT, YBX1, MYC, GATA3, WBP11, BATF3, PRMT6, ELP1, SMN1, ALKBH5, OVOL1, NCOA4, RORC, SIN3B, TCF3, RAF1, PCLAF, DHX30, DOT1L, NSUN6, SKP2, SKI, CNOT3, EXOC5, BAHCC1, STK11, UFSP2, BACH2, PIEZO1, PRAM1, NUDT21, TET1, MLXIP, SRFBP1, AMBRA1, PARP1, ZEB2, SRSF1, PRPF3, MESP2, PTPN6, TENM1, RBMS1, PPARGC1B, RNF168, PGR, TSR2, RRM2, KLF15, E2F1, CNOT7, CEBPD, MT-CO1, CSTF2, KDM6B, IGF2BP1, CEBPA, GARS1, PRDX2, MAP4K4, SREBF1, SF3B4, SMG6, CRNKL1, BRD4, CHD8, AKAP12, FIP1L1, SF3A3, SUCLG1, C9orf72, NCOA3, MAP3K7, COP1, BCL11A, FUBP1, STING1, FAT1, PRDM11, FURIN, NKX2-5, SOD1, DDX55, BACH1, CNBP, MPHOSPH8, ZNF213, ADGRE5, UBE3A, SF3A2, GLI1, USP51, YTHDC2, LIN28B, HNRNPU, MCM6, SNRPC, NFKBIA, PHF19, STAT3, GLO1, MCRS1, ESRP2, TRIM28, POM121, AURKB, SMYD3, LMNB1, ADSL, SUPT6H, CBX3, AGO1, SSB, GRHL2, CHD4, SETD7, SNRNP70, XAB2, FOXA1, MBNL1, EXOSC3, IFI16, CELSR2, RREB1, AKAP1, HNRNPH1, TAFAZZIN, DELE1, PROM1, IKZF3, JCAD, CREBBP, RUNX3, TXNDC9, CHD1, PRMT9, C9, USP7, LYPLA1, NONO, IGF2BP2, XPA, CEBPB, YEATS4, PER2, NPM1, MPG, PRKCI, ZEB1, RB1, KDM1A, TNRC6C, SLFN11, SUZ12, MED1, SRSF3

Column: mmc3.xlsx-Sheet_4-_GPSAdb-CXCR4-pbENSG
Genes (502): CELF1, HES7, CHERP, TEK, JCAD, FOXM1, MAPK7, CNOT1, CRNKL1, SF3A2, SREBF1, RPS19, EFEMP1, ZFP64, TP53, RPS6KB2, MTF2, NRAS, CSTF2, U2SURP, PGR, LARP4, KDM6A, PPARGC1B, C9orf72, HECTD1, PPARG, MAP2K7, SMG6, GLO1, E2F1, MYBL2, JMJD1C, XPC, BRD9, PAN2, RELA, SCAF4, RPL11, FASLG, HNF4A, DHX8, ARID1A, KAT8, NRDE2, AMBRA1, MBNL1, SUPT6H, DNAJC21, PHF19, ARID5B, KLF10, RRM2, RAF1, SUCLG1, CSE1L, CHKA, NSUN6, TLE2, EXOSC10, BMI1, TADA2B, KLF6, TMEM119, STING1, WBP11, SFPQ, ELF4, FLI1, PLAGL2, BMAL1, SPI1, ESRP2, DCP2, ZFP36L2, COMP, U2AF1, SNAI1, POU5F1, ZFPM2, XPA, GRIN2B, AFF1, IRF4, HNRNPLL, YTHDC2, WRAP53, SKP2, PKN1, CLPB, SIRT1, IGF2BP3, SIX6, CREBBP, MELK, RPS2, SOX21, BACH1, METTL3, UFSP2, ESR1, IGF2BP2, BCL11B, IRF3, TFEB, STAT3, AGO1, RNF2, DDX39B, LIN28B, GPS2, CELSR2, WTAP, CENPA, TMEM18, STK11, HCFC1, CACTIN, TNRC6C, ZBTB33, POU3F2, INTS11, GRHL2, SLFN11, FXR1, LIN54, AGO2, FOXO1, MPHOSPH8, NELFE, PNN, BRD7, TRPS1, RAB27A, OGT, SLC39A7, TINCR, SNAI2, HSF1, USP7, FAT1, NFATC3, FOXA1, NNT, NUDT21, MYC, RORC, IDH1, C9, NPM1, H2AB1, UCHL5, TCF7L2, PARP1, SAFB, MIEN1, EPAS1, GATA2, GPRC5A, FUS, GRSF1, SF3B4, SRF, EP300, MEPCE, TLE3, GPX1, ZEB2, JAK2, MYO6, UGDH, TXNDC9, ARID2, BCOR, MPG, LOXL2, KDM5A, ZFX, ZEB1, NOTCH2NLA, UBE2C, DDX21, SMN1, CENPI, BUB3, ZNF213, QPRT, SUPT4H1, HDAC2, EP400, GLI1, PAX2, PDCD10, RPS3, SF3B1, ELP1, EWSR1, MTAP, MEN1, YEATS4, USP51, CDYL, GPKOW, SMUG1, TP63, MED12, GAS1, RBM17, MESP2, AURKB, CHD4, RASSF2, RBFOX2, ZNF217, MLXIP, TCF3, DNMT1, PDPN, DDX55, TBP, MYCL, TARDBP, SRFBP1, CTNND1, KAT7, PHB2, DDX3X, TAF15, KDM5D, ZC3H3, DOT1L, RECQL4, OGFOD1, MST1, GARS1, PRAM1, IDH3A, NUSAP1, AQR, RNF20, BACH2, XAB2, AKAP12, FTO, DISC1, RUNX3, DELE1, ADA2, BAHCC1, IMPDH1, ZNF503, POLR2A, EXOC5, BRD4, OGG1, WDR5, RB1, SMYD3, TSR2, SLC4A11, NSD2, PTEN, TENM1, CD274, CDK7, TAF1, ILF3, EXOSC3, ZBP1, CWC27, PRDM11, SNRNP70, IFI27, PIWIL1, PTBP1, SNRPC, ATF7IP, TAL1, HNRNPF, ADAR, EIF2AK4, NKX2-5, POU2AF1, PRMT9, PUS10, MAP4K4, ATRX, TRIM28, PAF1, DIS3, B2M, SFMBT1, NDP, RPL5, UBE3A, PAX7, TP73, LCN2, COP1, MUC1, RUNX1, SHARPIN, OVOL1, TET1, SOX2, FIP1L1, FURIN, FUBP1, RNF181, SIN3B, SMARCA2, RPLP0, MAP3K7, AURKA, ADSL, RUVBL2, PPP3CC, PRMT5, TMED9, MCRS1, CEBPA, FIS1, AKIRIN2, DNER, AJUBA, RPS6KB1, PEX5, YTHDF2, PRPF4, GATA3, CNOT7, DDX5, KMT2C, CARM1, PROM1, SSB, SETD1B, UHRF1, ZZZ3, SETD2, UPF1, IFI16, RBM22, XRN1, TAFAZZIN, HNRNPM, CCNF, ASCL2, PRPF3, JDP2, INSR, SIX2, ASXL3, EMP2, CNOT3, LMNB1, ETS1, MYT1, LYPLA1, SMC1A, HNRNPH1, MITF, MBNL2, TEAD4, CASP8AP2, SMARCB1, SF3A3, MTREX, HNRNPU, RALA, PRKCI, RPL18, IKZF3, PTPN6, BCL6, CDK12, SOX9, KMT2A, ERCC5, SRSF3, RNF113A, PROX1, KDM4A, ZFR, TFAP2C, ILF2, SKI, ETS2, CBX3, TCF7L1, IGF2BP1, RPL23A, SRSF6, NCOA4, TNFAIP8, RACK1, NCOA3, RECQL, H2AZ1, SOX11, KDM6B, SETD7, SOCS3, CTCF, RBMS1, PROCR, MTPAP, XRCC6, CEBPB, RREB1, STAG2, ESR2, YAP1, CHAF1B, YBX1, FBXO11, ANLN, TMEFF2, SCAF8, KDM3A, EIF4B, BATF3, TGM2, UBL5, PRRX1, SMARCA4, MALT1, IRAK4, TRAF4, AFF4, PUM2, SUZ12, KLF15, NANOG, AUH, DHX9, HNRNPC, ZNF281, KLF5, SPIN1, TET2, PIEZO1, ERG, PER2, SREBF2, IRF2BP2, CNBP, ALKBH5, PPARD, RBMX, BRCA1, FMR1, ADGRE5, ZMYND8, NFKBIA, GDF6, SOD1, NSUN2, KDM1A, SMURF1, BCL11A, TUT4, CHAF1A, CHD2, METTL14, PRMT6, HEMK2, TMPRSS4, PABPC1, NCOA1, MED1, RNF168, PPIL4, POM121, PRDX2, PADI2, GTF2B, H3-3A, MCM6, MBD2, HPRT1, EZH2, AR, XRN2, DHX30, CHD8, PXN, CHD1, DDX59, AKAP1, CEBPD, TYMS, IL6R, PKM, CPSF6, SRSF1, ELAVL1, NR2E3, EED, NONO, TRIM8, IL6

Column: mmc4.xlsx-Sheet_1-MEG3-OE_Down-ID
Genes (228): B3GALT5, NYNRIN, AMOTL1, IFI27, RET, ZDHHC22, AMIGO2, BMP5, LDHB, MUC16, INHBA, SLC39A8, AKR1C1, CD44, CECR2, ZNF300, CYP26B1, PRG4, BMPER, RGS22, ELAPOR1, MBOAT1, TMT1A, KLK11, COL7A1, ABCC9, MUC5B, SLCO5A1, SGK3, RBM24, FILIP1L, GNA14, PIWIL4, CEACAM5, DIXDC1, TENM3, TTC21A, ALCAM, MUCL1, C9orf152, EVL, NDRG1, HOXB2, PABPC1L2B, IFIT1, PEG10, SLC39A6, XBP1, NFATC4, PPM1K, KCNN2, ZNF528, HCK, CFAP70, HRK, GFRA1, PKP1, MSMB, GJA1, ABHD2, GPR68, ANXA6, ASTL, EPHA6, HMCN1, FOXD4L4, STC1, ATRNL1, AMER2, MT2A, ZNF804B, NR4A2, RORC, SPDEF, CDK14, OAS1, SERPINA1, TXNIP, RAB30, ANO7, PARP10, ZSCAN18, AFF3, NXPH3, IGSF1, CPAMD8, SFXN2, TMEM169, VAV1, SIGLEC15, UGT2B15, MYB, NPY1R, NKAIN1, ELP2, COL4A3, SCUBE2, PRODH, CAPN8, BRINP3, KLK10, GOLM1, LHX1, MEIS1, H1-3, RAMP3, KCNMA1, TCEAL8, JAK2, PPP1R3C, LDLRAD4, COL12A1, EPB41L4A, TP63, SLC4A10, SLC1A2, KIT, COL21A1, CDH18, AK4, AREG, PLAC1, SYTL5, MPV17L, ABCA12, DEGS2, ITGB6, CSTA, SGCG, PTPRN2, CT83, AGR2, RAB31, LRATD1, SYNDIG1, FKBP7, RLN2, C12orf60, CAPN9, AKR1C2, MGP, SLC6A3, ASCL1, STAT6, CLCA2, PNPLA7, TMEM26, UGT2B17, CABCOCO1, AMPH, CAV1, AGR3, SYTL4, H2BC8, HERC6, SYT17, FAM133A, KCNJ8, ALDH3B2, LOC124904411, ADAMTS9, PCDH10, ARHGAP24, CCN5, CREB3L4, ZNF347, CYP24A1, IGFBP3, FBXO15, FCGR1A, ITIH6, SLITRK6, NBPF4, IFI6, NCAM2, BRINP2, CHST8, MUC5AC, CRYBG3, IFITM10, CA8, HEG1, MME, PCDH7, ZNF558, ZNF492, CXCR4, SLIT1, PCDH19, CPS1, SLC14A1, FBLN2, DHRS2, TFF3, PGM5, ARMCX2, PMAIP1, PCP2, HS3ST3A1, IGFBP5, SCIN, SLFN11, SH3GL3, FAXDC2, EBF4, SLC1A1, YPEL1, H2BC9, ARHGAP36, ADCY1, GREB1, PCP4, SRPX2, RSPO1, MALRD1, KLHL4, MTURN, GLRA3, TCAF2, ELOVL2, RAB6C, H2BC7, UBE2L6, DDX60, BST2, IL20RA, IFITM1, NR4A3

Column: mmc4.xlsx-Sheet_1-MEG3-OE_Down-GeneName
Genes (226): TP63, ALCAM, HS3ST3A1, MUCL1, FAM133A, SCIN, TMEM169, CA8, PRG4, RORC, ZNF347, MT2A, NYNRIN, NKAIN1, ADAMTS9, SIGLEC15, MALRD1, FBLN2, PCP2, HCK, XBP1, TFF3, RET, HRK, PPP1R3C, ASTL, SGCG, AMER2, DHRS2, SLC6A3, ARHGAP24, RLN2, FOXD4L4, ZNF492, CLCA2, GREB1, AKR1C2, IFI27, AREG, FAXDC2, BMPER, GJA1, GPR68, PARP10, AMPH, ELOVL2, LDLRAD4, PCDH19, C9orf152, SYT17, EPB41L4A, MEIS1, ELAPOR1, GFRA1, GOLM1, RSPO1, PCDH10, IFI6, TCAF2, ELP2, NDRG1, NR4A2, SLITRK6, AGR3, IFITM1, ASCL1, HOXB2, SYNDIG1, TMEM26, B3GALT5, DDX60, SPDEF, RAB30, COL12A1, FKBP7, HMCN1, GLRA3, PGM5, LHX1, CDK14, SYTL4, COL7A1, KIT, ARHGAP36, IL20RA, EBF4, EVL, ZSCAN18, MGP, CAPN9, ANXA6, HEG1, CYP24A1, SLC14A1, STC1, SLC1A1, AMIGO2, PTPRN2, BMP5, RGS22, UGT2B15, PPM1K, IFITM10, CAV1, UGT2B17, DEGS2, NBPF4, RAB31, AMOTL1, IGFBP5, UBE2L6, SLCO5A1, MTURN, CPAMD8, BRINP2, ABHD2, BST2, SRPX2, KLK10, PABPC1L2B, ATRNL1, ABCA12, CECR2, OAS1, COL4A3, MUC5AC, CABCOCO1, SYTL5, PCP4, CREB3L4, CCN5, STAT6, KCNMA1, PIWIL4, RBM24, NCAM2, LDHB, ZNF804B, CT83, CRYBG3, VAV1, FCGR1A, AKR1C1, CPS1, AK4, KCNN2, CEACAM5, ITIH6, ABCC9, SERPINA1, CD44, EPHA6, CSTA, SLC4A10, AFF3, PKP1, NXPH3, RAB6C, HERC6, MSMB, SH3GL3, SLC39A6, CDH18, BRINP3, PEG10, INHBA, DIXDC1, IGFBP3, C12orf60, ITGB6, SLIT1, LRATD1, ARMCX2, CXCR4, FILIP1L, NR4A3, PNPLA7, TENM3, PLAC1, IFIT1, JAK2, TTC21A, ZDHHC22, ADCY1, SGK3, MUC16, H2BC9, GNA14, TMT1A, PCDH7, TXNIP, RAMP3, SFXN2, CYP26B1, CFAP70, TCEAL8, SLC1A2, COL21A1, KLK11, CHST8, H1-3, KLHL4, ZNRF3, CAPN8, ALDH3B2, AGR2, IGSF1, PMAIP1, KCNJ8, NPY1R, MPV17L, MUC5B, ZNF528, ZNF300, FBXO15, YPEL1, ZNF558, MYB, MME, ANO7, NFATC4, PRODH, SLC39A8, SCUBE2, SLFN11, MBOAT1

Column: mmc4.xlsx-Sheet_2-MEG3-OE_Up-ID; mmc4.xlsx-Sheet_2-MEG3-OE_Up-GeneName
Genes (126): TNS3, ANKRD33B, KRT83, RAB3B, ADCY5, MERTK, LOXL2, ASB9, LRRN2, HS6ST2, CENPT, TNFAIP2, BMP1, SLC8A3, TSNAXIP1, PALD1, PRSS22, JAKMIP2, IL32, PPARG, FAHD2B, FLNA, GAL, DAPK2, STRA6, DMRTA1, UNC5C, EPAS1, SOX9, LHFPL2, ACOT11, PHLDB2, CTSZ, LRRK1, COL6A1, TUBB2A, PITX1, ALDH3B1, KCNJ4, MAB21L4, ITGB8, PLXNA2, NT5E, CHSY3, ITPKA, FBLIM1, L1CAM, MATN3, FRMD3, KRT16, EFEMP1, SGCE, ELFN2, LACTB, CLIP4, RTL5, ITGAM, TRIM31, ZNF532, MDGA2, TSPAN2, NHSL2, KCNMB1, GRHL3, SLCO4C1, SYNPO, HLA-DRB1, CREG2, CILP2, SDCBP2, TRIM2, LAMB3, CAVIN1, CLDN9, PLS3, CTSE, RND3, SLC2A6, UPK3B, CLCN4, FAM171A1, HHEX, NRP1, SEMA5A, BTBD19, VIL1, JAZF1, BATF, SALL4, DTX4, ANOS1, DHRS3, FGFR2, RBPMS2, LIPH, MSRB3, ADGRF4, SNPH, CYP1A1, BIN1, HSPG2, MYPN, ANXA3, ANKRD34B, OR2I1, RELB, TP53INP2, ACTG2, ALDH1A3, UNC13D, LCP1, TMEM45B, FBN2, ECEL1, CRYBG2, MB21D2, SH3TC1, NPPC, ZNF827, TFPI2, NRP2, CDH5, KRT17, PDLIM1, KRT7, SNTB1

Column: mmc4.xlsx-Sheet_3-MEG3-KD_Down-ID
Genes (975): CEMIP2, TTN, HYCC1, ANKRD18A, HAS3, INPP4B, LHX4, ANKIB1, KLHL11, ASAP1, MEGF9, SLC7A6, TAOK1, MAP7, CCNE2, PTPRC, ZRANB1, NT5C2, UTRN, FASN, CCP110, SGPP2, TXLNG, BRIP1, HPS3, SYTL2, NUP153, GALK2, WNK1, CDON, FDPS, SLC25A15, RUMY1, ROCK1, ANKRD36, TAF2, CDC42BPB, PEAK1, WDFY3, PTPRG, SINHCAF, ARFGEF3, SLC4A7, ALMS1, ARHGEF35, FMNL2, SMAD1, NNAT, MKI67, FANCI, ITGB1, CHML, ARHGAP42, IQGAP1, MEMO1, SCAF8, RB1, EP400, LDLR, SLC10A7, DCAF1, BIRC6, ZNF510, FAM111B, LRRC8C, FNDC3B, EIF2S3B, ZNF827, EXOC7, KNL1, TASOR2, IDH3A, LATS2, PCDHAC2, EFNB2, USP34, CREB3L2, STIL, DYNC1H1, CDH11, NUP160, TCP11L2, ZNF595, ATAD2B, IL36G, HOOK1, FST, LIG4, UBR5, FBN1, RPS6KA3, LCOR, DNAJC14, ERVFRD-1, RAPGEF5, SH3BP5, NIPBL, ZNF641, TENM3, ATXN1L, NCR3LG1, MYBL1, TNPO1, CUL3, NIPA2, WRN, CFAP418, RIF1, CHSY3, TLCD4-RWDD3, SON, BLTP1, ZNF860, HMG20A, SVEP1, EDEM3, FOXN3, RAB23, ADAM21, SAMD12, ERMP1, ZNF124, MIS18BP1, KIDINS220, SHPRH, SKIC3, PCLO, DLAT, LRRC8E, VPS13A, PAK3, ACLY, STOX2, MYO18A, NEMF, WASHC4, IGF2BP3, ZNF852, MOSPD2, MGA, PHLPP2, ITPRIPL2, PAG1, LPCAT3, CYB5R5, THBS1, PIK3C2A, GJA3, RINT1, HMGCS1, ITCH, GULP1, PNPLA3, APC, RO60, CEP192, DNASE1L3, NOP9, ETS1, CCNJ, UBASH3B, EPB41L2, ZBTB38, FAT4, SLC2A12, POLR2B, COG5, ANKRD44, TNFRSF21, TBC1D8B, GK, TPR, CCDC88A, ITGAV, HACE1, EGFR, MAP1B, SLC7A11, MANEA, ASXL2, LRRC58, PRDM5, PIK3R1, RNF31, FLNB, XK, ZNF384, FNIP2, COL4A4, RBL2, BLTP3B, PLA2G4A, NBEA, LRIG1, HYCC2, UTP20, ATG2B, DNAJC24, XDH, CD2AP, AHNAK2, RGPD8, ANKRD36C, PAQR3, SPATA13, M6PR, GNPNAT1, PLEKHM3, CCDC144A, ATP10D, TTF2, TAF4B, HIVEP1, N4BP2, CHD6, REL, HOMER1, ANK2, RELL1, CTSE, ANKRD17, ADAM12, NCAPG, IREB2, PKN2, ENTPD7, RTKN2, MKLN1, MIDEAS, EXPH5, HS6ST2, UBR1, NIPAL1, RADX, NPC1, ROR1, ATP11A, FIGNL1, NBPF26, CDC42BPA, USF3, GUCY1B1, TANC1, ZNF892, CERS2, FRAS1, PRRC2C, CAMSAP2, PCDHA6, MINDY2, KRT80, RNF169, LRCH1, RFX3, IGF2R, NFAT5, MAP4K3, LBR, TXNDC5, SMARCAD1, STEAP4, CGN, SGTB, PIKFYVE, USP9X, MYH15, PRKDC, TMEM170B, SLC16A2, ATRX, FRRS1, KIAA1549, HAUS6, KANK4, LEMD3, ZNF518A, BTAF1, MAN1A2, SOCS7, ZNF711, PADI2, ENPP4, HECTD1, HIPK1, TRAPPC10, ASH1L, PABPC4L, FUT3, EHBP1, DSE, DMXL2, ASPH, IL13RA2, HERC3, NTN1, KLHL15, TMTC2, MYO9A, AASS, SPRR2D, MPP7, DOCK4, PTPN11, SERTAD4, DNA2, BORA, IL31RA, FHIP1A, GAS2L3, GOLIM4, LRP6, STX17, MTCL1, PHLDB2, PM20D2, LGR4, SVIL, FAN1, KCTD12, MYSM1, RAPGEF2, MTREX, LTB4R2, URB1, RP2, POM121, MLANA, DYNC1LI2, RYR2, PTPN13, CRYBG3, MED12L, KDM1B, ITPR2, POF1B, USP24, DSC2, SLC7A1, DNAH11, ZDHHC21, COBLL1, PIGB, NOTCH2NLA, COL12A1, PCDHGB5, AKAP13, NAV3, MID2, CEP97, GPR75, FAT1, FBXO11, HK2, KBTBD8, DCHS2, HIPK3, TRUB1, RAPH1, CLIP1, MAP3K20, MACC1, NBPF3, FER, MMS22L, TENM1, HSPA4L, NECTIN3, HSPG2, MBP, ZNF699, LIMCH1, KLF11, KAT6A, MIB1, LRP12, SACS, HEATR5B, IGSF3, NEB, UBE4A, NIN, ADAMTS1, SATB2, NCOA3, CCDC15, GSK3B, ZBED3, BUB1B, MCTP2, CASP8AP2, MYH16, ARHGAP11A, GALNT3, EML5, ZFP69B, LIPG, CHD1, PCSK6, EPB41L4A, KIF16B, UBR3, TET3, TBC1D4, MAN2A1, FOXN2, FOXO3B, KIF2A, BSPRY, TNFRSF11B, ZNF484, CNTF, NCOA2, MRTFB, WASF3, CIP2A, SLC1A3, RASA1, IKZF4, NEK4, TRRAP, TSTD2, FANCM, FBN2, MFAP3, PLEKHA5, PJA2, TGM4, RMI1, PPARGC1B, TMEM154, TEAD1, GTF2I, JMJD1C, CSNK1A1, ABCB10, RASAL2, ZDHHC20, OVOL1, TOPBP1, SETBP1, MDN1, TIAM1, FAM169A, BNC1, THSD4, ATP2B4, LMTK2, PPIP5K2, RECQL, AIDA, MAML2, PTPRK, ZDHHC23, ZNF770, VGLL4, CNOT1, LTN1, HERC1, ARHGAP5, SLITRK4, SMAP1, ASAP2, ADCY7, XPO4, FYCO1, ACAT2, EBLN2, ZNF106, SMCHD1, CD160, ZDBF2, KMT2A, ZNF236, FRK, FNDC3A, EDC4, CAP2, SECISBP2L, CLASP2, TMPPE, OPN3, GPSM2, IL6ST, GPD2, KMT2D, MACF1, LPIN1, SPIRE1, SEC24C, TRDMT1, CCDC18, KIF5B, PBRM1, EEA1, GVQW3, CFAP210, CPD, OCLN, KIRREL1, SYNJ2, PDXP, APAF1, LDHAL6A, DCLRE1A, GRHL1, STRN, ITGA4, DLG5, CDCA7L, GTF2A1, ATM, GCOM1, NEDD4, TBC1D14, DMTF1, RBM12B, USP22, CD274, HERC2, PRKCA, HIPK2, LONRF1, NCAPG2, CAND2, INSYN2B, PRSS53, MYCBP2, CEP135, SH3D19, TENM2, CCDC186, ARSJ, SORL1, SCAND3, ARHGAP21, CNTRL, AP1AR, WWC2, NBPF8, POLQ, PRC1, KRIT1, DNAJC6, SYT1, IL1RAP, MCM10, SASS6, ZNF805, PDZD8, ARL13B, TRIM33, RALGAPA1, LMBRD2, TMEM182, ANKRD61, ITPR1, TNC, PDZD2, CEBPZ, SMC1A, TOM1L1, IL7, MICAL2, WDR17, INSIG1, PDP1, TSPAN18, ADCY3, USP53, INHBA, DSCAM, ASPM, CDKL1, CREB5, FAM24B, LCTL, NEK7, ATXN7, APCDD1, PKIB, ITGAL, MTBP, PTGER4, NOCT, SCML2, LPP, MAT2A, PI15, TRIO, MAP3K21, MAGI3, CDKL5, ANKFY1, MMP16, BAZ2B, ZSWIM6, FBXL14, LRBA, CCSER1, ITGB3, TNKS2, ACACA, ERC1, MUC16, SP4, PEG10, ICE1, CMTM1, CCSAP, LHX6, ERV3-1, KLF7, NEK1, SCYL2, KCNQ5, AFF4, SMG1, DNMT3B, KLHL4, BCL2, ERCC6L2, MEF2A, NOTCH2, NFATC3, CEP170, DOCK9, ELOVL6, SYNE3, LTBP2, RIMS2, DDX3X, OSBPL11, ARFGEF1, ARHGAP26, TP53BP1, CSGALNACT1, ANAPC1, NCKAP1, PANK3, POLK, EPPK1, CELSR1, CEACAM6, SMC4, DDX21, MBOAT1, SLC2A13, POMK, ZNF714, MATCAP2, DICER1, CKMT2, KIAA0825, ADAM17, SLC38A1, ANKRD50, LRRC8B, ZNF704, ARID1A, ZNF507, PLS1, SCHIP1, CHORDC1, ASCC3, SPIN4, ST6GALNAC5, PTPRF, TLR6, KLK7, ARL2BP, TNIP3, SYT14, DSG2, ADGRG6, FSIP2, ARHGAP29, ITSN2, MYO10, DPF3, CENPI, KIF15, BMP2K, ZNF724, SLIT2, ATP2A2, SDE2, SPTLC1, PCDHA12, ZNF337, MCM3AP, P2RY1, MECOM, TMEM260, ZNF292, TOP2A, PAXIP1, MYO5A, FAM161A, B3GALNT2, SLC8A1, E2F7, MCTS2, SCD, SRXN1, CRACD, TMCC3, AHCTF1, ATP13A3, BEND6, EPGN, DAGLA, FBXL18, ATP11B, ADAMTS3, MTMR6, SNTB2, ANKRD26, QSER1, FAM184A, PCDHA4, NRP1, UBE2V1, CLOCK, SRFBP1, ZNF280C, PHIP, ADRB1, CPLANE1, MARCHF1, TRIM2, MYO5B, NF1, SYNJ1, ATL1, KIAA1671, PDE5A, ARHGEF12, PMM2, RASEF, TRAF3IP3, MALL, ALG11, LOC122539214, STK24, SLC36A1, BRWD3, LYST, SNAP23, ELF1, ZFYVE9, INCENP, PTAR1, SGMS2, MPDZ, APPL1, ARL5B, HEATR1, STARD4, TTPA, TUBGCP4, ITGA6, DMXL1, SLC35D1, MAN2A2, SPTBN1, CHD7, TRPM6, ITPR3, ANLN, FADS2, ARFGEF2, CACHD1, IPPK, GPR160, URB2, GIT2, ADAM9, CFAP97, ABHD2, MED13L, SEMA3A, SERPINB2, IRS1, PTER, PTPN22, RGP1, AKAP11, CYP51A1, FARP2, OPHN1, CLIC4, COL4A1, ITGA2, CBL, CCNK, HBP1, DTWD2, FAM199X, CEP128, ATAD2, ANKRD36B, DDHD1, SH3BGRL2, VPS13B, ZNF649, BPTF, UHMK1, BCL9L, LEPR, HMGCR, PPP1R9A, SMG8, PCDHAC1, PLEKHH1, ANO1, MATN2, BLTP3A, SC5D, RTEL1, ESCO2, SASH1, ATP8B1, RUMY2, VCAN, INTS8, SETD7, PCDHGC3, PHC3, NEMP1, RFX7, HOXA6, OTUD4, REV3L, PTPRZ1, ACER2, UNC119B, CEPT1, MICAL3, NBEAL1, NRIP1, ROCK2, LIFR, KLHL28, MAST4, MARCHF4, ADGRL2, AFDN, TTBK2, PCSK7, FHOD3, SEMA3C, PLK4, MPHOSPH9, CENPF, MYEF2, ULBP3, CENPE, TRIM36, MTUS1, PLCXD2, DHCR7, FGF5, TRPM7, SACK1B, PPP1R12A, UGT8, BOD1L1, CHD9, ALDH1L2, NR2C2, AKAP12, EPB41, FLG, KLK10, ENAH, CERS6, CCDC121, PWWP3B, CLSPN, GAN, NCOR1, TCF12, BCL2L2-PABPN1, RAD51AP1, SQLE, ZNF525, FKTN, CEP350, FGD6, B3GNT5, PHACTR2, RAB11FIP1, VRK2, CPEB4, SMG6, FAM135A, CRIM1, GRK3, NCEH1, OSBPL8, FAM217B, ERI2, BDP1, LIMD1, SYDE2, TSSK4, PSD3, RAB43, DOP1A, PARPBP, STAG1, TCERG1, ZBED6, CLDN4, ZNF81, SEC23IP, CEP295, JAG1, SELENOI, TENM4, BUB1, CEP290, NHLRC2, BARD1, RALGAPA2, BBX, CHM, ADAMTS6, MED13, ROBO1, DOCK7, EXOC5, ZNF460, SLC16A7, MON2, PKP2, SMC2, DENND4C, CD109, HECTD2, SIX4, E2F8, HELZ, MBNL3, SDAD1, SBF2, ANKRD40, LRP8, KIF21A, FCRLA, GALNT4, TPPP, DMD, KIF20B, ZNF551, NALCN, USP37, ZNF281, SCML1, ECT2, DSP, ZSCAN23, BMPR2, SLC6A6, NHS, ZNF354C, VGLL3, GRIP1, VCL, KIF14, AFG3L2, DIP2B, ATP7A, WDR7, EHF
